Paper: PMC9295620
Gene lists read by software from the paper's tables and supplementary files (Rummagene). Names were converted to human gene symbols, whatever the organism studied; row order is not kept.

Column: FTB-60-145.nxml--Formulation
Caption: (PDI) of zein nanoparticles containing gallic acid was evaluated, and results are shown in **Table 1**  Effect of some process variables on nanoparticle size (d) and polydispersity index (PDI)F1F2F3F4F5F6F7F8F9F10F11
Genes (9): F5, F11, F9, ATP5PF, F2, F3, F8, F7, F10
